Paper: PMC5575784
Source: Rummagene, which extracts columns of genes from supplementary tables. Genes are given as human symbols even where the study used another organism, and not in the table's order.

Column: v1.xml-Table_2-Symbol
Genes (9): CAPNS1 COMMD9 CTSZ DEFB103B DOK2 ECH1 FBP1 TCEAL1 YIF1B
